Paper: PMC4730362
Source: Rummagene, which extracts columns of genes from supplementary tables. Genes are given as human symbols even where the study used another organism, and not in the table's order.

Column: ijms-17-00121.nxml--Gene_Name
Caption: adhesion-; (2) motility-related and (3) semaphorins and their receptors. The results are schematized in **Table 1**  Summary of new validated transcripts and of their predicted proteinsTHBS1LGALS1RAP1GAPCD47RHOARHODCASKCTTNJAG2SEMA3CSEMA3FPLXNB1
Genes (12): RHOA, SEMA3C, RHOD, PLXNB1, CASK, RAP1GAP, SEMA3F, THBS1, CD47, JAG2, LGALS1, CTTN
